Gene lists read by software from the paper's tables and supplementary files (Rummagene). Names were converted to human gene symbols, whatever the organism studied; row order is not kept.

Genes (22): ARID3B BACH1 CCND1 CCND2 CPEB2 DICER1 FGF2 FIGN HMGA2 IGDCC3 IGF2BP1 IGF2BP2 LIN28B MYB MYRFL PLAG1 RAB10 RUNX1 SMARCAD1 TACC1 TRIM71 YOD1
Column: v1.xml-Table_1-Gene

Paper: PMC2819821
